Paper: PMC3228801
Gene lists read by software from the paper's tables and supplementary files (Rummagene). Names were converted to human gene symbols, whatever the organism studied; row order is not kept.

Column: pcbi.1002292.s009.xls-Sheet1-Unnamed_16
Caption: presence of two candidate comparative hotspots (hotspots ID: hiv_36 and hiv_40, see supplementary material, **Table S1**)  Comparative Hotspots. List of the hotspots. The first column indicates the hotspot ID. Column 4 shows which virus had most integrations. Columns 2,3,5,6,7 locates the hotspot on its chromosome. Column 8 and 9 contain the number of integrations. Column 10 contains the width of the hotspot. The OR (column 11) was always defined to be larger than 1. The confidence interval, raw p-values and adjusted p-values are in columns 12–15. The number of genes included in each hotspot is in column 16. The Proto Oncogenes founded in each hotspot is in columns 17. The number of Proto Oncogenes and their density with respect the number of genes in each hotspots are reported in columns 18–19. Number of present and absent genes are in columns 20–21. OR of the present vs absent genes, OR confidence interval, raw p-value and adjusted p-values are reported in columns 22–26.(XLS)  Click here for additional data file
Genes (45): CEP43, AKAP13, ETV6, RAB14, RET, RAB18, ZNF384, GNG4, RAB17, SNW1, IKZF1, TFAP2A, TTL, LOX, CTNNA3, EP300, SOCS1, MSI2, MRTFA, ELL3, PALB2, CDON, NTN1, CBLB, SSTR3, RAB33B, MKI67, RUNX1, FZD6, TPM4, FER, GAS7, HRAS, ERG, IRF2, MSN, IL21R, RABL2B, ASPH, CHEK2, MAP2K3, FOXP1, BRS3, EPHA1, USP6NL
